Paper: PMC11497398
Source: Rummagene, which extracts columns of genes from supplementary tables. Genes are given as human symbols even where the study used another organism, and not in the table's order.

Column: BLOODA_ADV-2024-013685-mmc1.pdf-1-Gene_mutation
Genes (14): NPM1, KIT, EZH2, BCOR, ASXL1, KRAS, IDH1, DNMT3A, NRAS, KMT2A, ETV6, NF1, CEBPA, IDH2

Column: BLOODA_ADV-2024-013685-mmc1.pdf-2-RUNX1
Genes (7): STAG2, SF3B1, WT1, TET2, SRSF2, TP53, U2AF1

Column: BLOODA_ADV-2024-013685-mmc1.pdf-4-Gene_mutation
Genes (9): ASXL1, EZH2, STAG2, BCOR, ZRSR2, RUNX1, SF3B1, U2AF1, SRSF2
